Gene lists read by software from the paper's tables and supplementary files (Rummagene). Names were converted to human gene symbols, whatever the organism studied; row order is not kept.

Genes (6): PARP1, LIG4, LIG3, PTEN, ATM, SHPRH
Column: JCMM-25-6094-s001.docx-0-Gene
Caption: Table S1. Statistical analysis for Figure 1D using ANOVA is shown in Supplementary Table **S2**  Table S2  Click here for additional data file

Paper: PMC8406486
